Paper: PMC7585311
Gene lists read by software from the paper's tables and supplementary files (Rummagene). Names were converted to human gene symbols, whatever the organism studied; row order is not kept.

Column: 12974_2020_1974_MOESM1_ESM.docx-0-Unnamed_0
Caption: For each reaction, a mix of 4 μl 5 × first-strand buffer, 2 μl 0.**1**  Additional file 1. Primer/probe sequences used for porcine reference gene and cytokine detection
Genes (14): IL6 IL18 CASP1 UBC CXCL10 CXCL11 CXCL9 CCL5 ACTB NLRP3 IL10 PPIA CCL2 OAS1
